Source: Rummagene, which extracts columns of genes from supplementary tables. Genes are given as human symbols even where the study used another organism, and not in the table's order.

Genes (5): CD44, ITGA11, ITGA5, THBS3, TNC
Column: 12863_2019_Article_794.nxml--Differential_expression_values_between_two_groups
Caption: pathways which may related to drip loss. Among these genes, TNC (q value = **2**)  List of some potential candidate genes between low and high drip loss groupsGene nameITGA5ITGA11CD44TNCTHBS3

Genes (252): AAK1, AASS, ABCD2, ABHD2, ABTB2, ACKR2, ACP5, ACTC1, ADAMTS20, ADAMTSL2, ADGRG2, ADGRG6, AGTPBP1, ALDH4A1, ALDH6A1, ANKRD1, ANKRD2, ANKRD34A, ARL5B, ASB4, ASB5, ASIC1, ASNS, ASTN1, ATP10A, AZIN1, BACH2, BAG3, BATF2, BCKDHB, BCL6, BEND6, BMP1, BSN, C11orf52, C11orf96, CA2, CAGE1, CASP10, CCL22, CD209, CD248, CD44, CD48, CENPW, CEP19, CERS6, CLCF1, CLDN7, CNKSR2, CNNM2, COL12A1, COMP, CPM, CREB3L1, CRISPLD2, CRYAB, CSPG4, CSPP1, CSRP3, CSTPP1, CYP1B1, DBP, DDIT4, DEFB1, DHRS13, DHTKD1, DLGAP4, DNAJA1, DNAJA4, DNAJB1, DNAJC12, DNAJC28, DUSP4, EDAR, EEIG1, EFNA1, EGF, ELN, ENHO, EPHB2, ESRRG, EXTL1, FANCI, FBXL4, FDFT1, FJX1, FLNC, FLT3, FLT4, FOSL1, FOXJ1, GARIN5A, GCNT3, GFPT2, GNMT, GPCPD1, H1-0, H1-3, HBEGF, HHATL, HOXB5, HOXB8, HOXC10, HSF2, HSPA1L, HSPA2, HSPB1, HSPB7, HSPB8, HSPH1, HTRA3, IER3, IFITM3, IFRD1, IFT25, IL22RA1, IMPG2, INHBA, ITGA11, ITGA5, ITIH4, ITK, IVD, KAZALD1, KCNS3, KCTD6, KIAA0408, KIAA1549L, KLF5, KLHL34, KLHL38, KLHL40, KNDC1, LAMC3, LMCD1, LONRF3, LOXL1, LOXL2, LPAR2, LRRN1, LRTM1, LTBP2, LY75, LYVE1, MAP3K8, MCCC1, METRNL, METTL27, MIDN, MIOX, MIS18A, MLLT11, MMRN1, MMRN2, MMUT, MYOM3, NABP1, NANOS1, NPAS2, NPTX1, NRIP3, NTMT2, OLFM2, OTUD7A, PAPPA2, PARD6G, PEA15, PEBP4, PEX11G, PGM2L1, PI16, PISD, PLEK, PLEKHN1, PPFIA4, PPP1R14C, PPP1R15A, PRDM11, PROSER2, PRSS23, PTGIR, PVALB, RAB25, RAB7B, RAD51, RASSF10, RND3, RNF115, RNF24, RNF32, RTKN2, SCG3, SDC1, SDC4, SEMA5B, SGPL1, SHLD1, SIM2, SLC16A9, SLC19A2, SLC20A2, SLC25A45, SLC30A2, SLC35E4, SLC37A4, SLC43A2, SLC4A10, SLC68A1, SLC6A17, SLC6A6, SMAD7, SMPDL3A, SMTNL2, SOWAHA, SPATA9, SPON2, SPSB1, SRARP, STAC2, STC2, STX3, SYNJ2, SYT3, TECPR1, TEDC1, TENT5B, TGIF1, THBS3, THEM6, THSD7A, TNC, TNFAIP6, TNFRSF12A, TPD52L1, TPPP, TRAFD1, TRIM56, TRIM7, TUBD1, TUBGCP5, USP28, VASH2, WBP1L, WFDC1, XIRP2, XYLT1, YOD1, YWHAH, ZNF165, ZNF385B, ZNF697
Column: 12863_2019_794_MOESM5_ESM.xlsx-Table_S5-Unnamed_6
Caption: groups was performed. According to the empirical studies, FDR adjustment of P value < 0.0**5**  Additional file 5: Table S5. Detailed information of DE genes detected between low and high drip loss groups

Genes (77): AASS, ABTB2, ALDH6A1, ASB4, ASTN1, ATP10A, BATF2, BCKDHB, BSN, CA2, CD248, CD44, CENPW, CLDN7, COL12A1, CREB3L1, CRISPLD2, CSPG4, CSTPP1, DBP, DHRS13, DUSP4, EDAR, EFNA1, EXTL1, FBXL4, FJX1, GARIN5A, GFPT2, GPCPD1, H1-0, HOXC10, HSPA2, HSPB7, ITGA11, ITGA5, KIAA1549L, LOXL1, LPAR2, LRTM1, LTBP2, LY75, MIDN, MYOM3, NPAS2, NTMT2, OLFM2, OTUD7A, PEA15, PGM2L1, PLEKHN1, PPFIA4, PPP1R14C, PRDM11, PVALB, RAD51, RNF24, SHLD1, SLC25A45, SLC30A2, SLC37A4, SLC43A2, SLC6A17, SMAD7, SMTNL2, SOWAHA, SRARP, SYNJ2, THBS3, THEM6, TNC, TRIM7, TUBD1, VASH2, WFDC1, XYLT1, ZNF697
Column: 12863_2019_794_MOESM8_ESM.xlsx-Table_S8-Unnamed_1
Caption: 363 DE genes, we identified 100 critical DE genes for drip loss (Additional file **8**)  Additional file 8: Table S8. Detailed information of critical DE genes detected between low and high drip loss groups

Paper: PMC6889219
